Paper: PMC4546830
Source: Rummagene, which extracts columns of genes from supplementary tables. Genes are given as human symbols even where the study used another organism, and not in the table's order.

Column: v1.xml-Table_1-FAMILY_Fold
Genes (9): SMUG1, OGG1, NEIL2, UNG, TDG, NEIL3, MBD4, MUTYH, MPG

Column: v1.xml-Table_1-Unnamed_1
Genes (8): MBD4, NEIL2, TDG, NEIL1, SMUG1, NEIL3, UNG, NTHL1

Column: v1.xml-Table_1-ISOFORMS
Genes (5): UNG, NEIL2, NTHL1, NFASC, NEIL1
